Paper: PMC6854708 (part 12 of 17)
Source: Rummagene, which extracts columns of genes from supplementary tables. Genes are given as human symbols even where the study used another organism, and not in the table's order.

Column: 12920_2019_586_MOESM8_ESM.xlsx-gene_by_patient-Unnamed_891
Caption: different sizes of differentially expressed genes for different patients (Fig. 4a and Additional file **8**)  Additional file 8: Table S7. IDASeq analysis
Genes (7): NALF1, TARS2, DZIP1L, IKBIP, ACOT4, TRPV4, NWD2

Column: 12920_2019_586_MOESM8_ESM.xlsx-gene_by_patient-Unnamed_892
Caption: different sizes of differentially expressed genes for different patients (Fig. 4a and Additional file **8**)  Additional file 8: Table S7. IDASeq analysis
Genes (7): FZD3, AGBL4, SFXN3, FILIP1L, TMEM183A, SHE, B4GALT1

Column: 12920_2019_586_MOESM8_ESM.xlsx-gene_by_patient-Unnamed_893
Caption: different sizes of differentially expressed genes for different patients (Fig. 4a and Additional file **8**)  Additional file 8: Table S7. IDASeq analysis
Genes (7): BDKRB2, BICDL2, RBM22, PID1, HEY1, GADD45G, FXYD5

Column: 12920_2019_586_MOESM8_ESM.xlsx-gene_by_patient-Unnamed_894
Caption: different sizes of differentially expressed genes for different patients (Fig. 4a and Additional file **8**)  Additional file 8: Table S7. IDASeq analysis
Genes (7): TIGD2, ADH6, ZNF395, AMFR, UBE2E3, HPD, JADE1

Column: 12920_2019_586_MOESM8_ESM.xlsx-gene_by_patient-Unnamed_895
Caption: different sizes of differentially expressed genes for different patients (Fig. 4a and Additional file **8**)  Additional file 8: Table S7. IDASeq analysis
Genes (7): ASAP2, NOTCH1, SLC27A5, LATS2, HDGFL3, GARS1, TIGD5

Column: 12920_2019_586_MOESM8_ESM.xlsx-gene_by_patient-Unnamed_896
Caption: different sizes of differentially expressed genes for different patients (Fig. 4a and Additional file **8**)  Additional file 8: Table S7. IDASeq analysis
Genes (6): RBM26, SLITRK4, CFAP221, ZNF7, ZG16, PDLIM7

Column: 12920_2019_586_MOESM8_ESM.xlsx-gene_by_patient-Unnamed_897
Caption: different sizes of differentially expressed genes for different patients (Fig. 4a and Additional file **8**)  Additional file 8: Table S7. IDASeq analysis
Genes (7): MBTPS2, GPX3, SNURF, UBE2QL1, SLC7A7, TTC39A, HCK

Column: 12920_2019_586_MOESM8_ESM.xlsx-gene_by_patient-Unnamed_898
Caption: different sizes of differentially expressed genes for different patients (Fig. 4a and Additional file **8**)  Additional file 8: Table S7. IDASeq analysis
Genes (7): ACOX3, ARHGEF37, CTHRC1, MAP3K6, MPZL2, SLC6A8, IPCEF1

Column: 12920_2019_586_MOESM8_ESM.xlsx-gene_by_patient-Unnamed_899
Caption: different sizes of differentially expressed genes for different patients (Fig. 4a and Additional file **8**)  Additional file 8: Table S7. IDASeq analysis
Genes (6): UNC79, ZNF672, TMEM74, SYTL1, PRR5, LCP1

Column: 12920_2019_586_MOESM8_ESM.xlsx-gene_by_patient-Unnamed_900
Caption: different sizes of differentially expressed genes for different patients (Fig. 4a and Additional file **8**)  Additional file 8: Table S7. IDASeq analysis
Genes (7): IL36R, CACYBP, THY1, CITED1, CXCR4, ZNF714, ELF4

Column: 12920_2019_586_MOESM8_ESM.xlsx-gene_by_patient-Unnamed_901
Caption: different sizes of differentially expressed genes for different patients (Fig. 4a and Additional file **8**)  Additional file 8: Table S7. IDASeq analysis
Genes (6): EVC2, SLC30A2, RRM2, ZC3H7A, ZC3H12C, AGAP3

Column: 12920_2019_586_MOESM8_ESM.xlsx-gene_by_patient-Unnamed_902
Caption: different sizes of differentially expressed genes for different patients (Fig. 4a and Additional file **8**)  Additional file 8: Table S7. IDASeq analysis
Genes (7): DCX, ZMAT1, SIRT7, PEX11B, CLCN4, ANKRD44, ELAPOR2

Column: 12920_2019_586_MOESM8_ESM.xlsx-gene_by_patient-Unnamed_903
Caption: different sizes of differentially expressed genes for different patients (Fig. 4a and Additional file **8**)  Additional file 8: Table S7. IDASeq analysis
Genes (7): ITGA4, NPM3, DHRS3, SCN1B, PXDN, OSBPL5, RNF130

Column: 12920_2019_586_MOESM8_ESM.xlsx-gene_by_patient-Unnamed_904
Caption: different sizes of differentially expressed genes for different patients (Fig. 4a and Additional file **8**)  Additional file 8: Table S7. IDASeq analysis
Genes (7): DACT1, PGK1, SMAD7, GOLGA2, LYST, SDS, EFNA5

Column: 12920_2019_586_MOESM8_ESM.xlsx-gene_by_patient-Unnamed_905
Caption: different sizes of differentially expressed genes for different patients (Fig. 4a and Additional file **8**)  Additional file 8: Table S7. IDASeq analysis
Genes (7): STK24, DUS3L, POMGNT2, RRP15, PKN3, C4BPA, SDHC

Column: 12920_2019_586_MOESM8_ESM.xlsx-gene_by_patient-Unnamed_906
Caption: different sizes of differentially expressed genes for different patients (Fig. 4a and Additional file **8**)  Additional file 8: Table S7. IDASeq analysis
Genes (6): RFX3, TRAPPC6A, ADCY2, ABI3BP, ITGAM, CD9

Column: 12920_2019_586_MOESM8_ESM.xlsx-gene_by_patient-Unnamed_907
Caption: different sizes of differentially expressed genes for different patients (Fig. 4a and Additional file **8**)  Additional file 8: Table S7. IDASeq analysis
Genes (7): UBE2E3, P4HTM, GBA1, ACSM2B, AP3D1, BTBD10, GREM2

Column: 12920_2019_586_MOESM8_ESM.xlsx-gene_by_patient-Unnamed_908
Caption: different sizes of differentially expressed genes for different patients (Fig. 4a and Additional file **8**)  Additional file 8: Table S7. IDASeq analysis
Genes (7): ZNF697, CDC16, LCA5, GDF7, PDPN, SEC11C, PTPN22

Column: 12920_2019_586_MOESM8_ESM.xlsx-gene_by_patient-Unnamed_909
Caption: different sizes of differentially expressed genes for different patients (Fig. 4a and Additional file **8**)  Additional file 8: Table S7. IDASeq analysis
Genes (7): NIBAN3, AARS1, CPQ, SLC28A3, MAGEB1, TOMM7, P2RY4

Column: 12920_2019_586_MOESM8_ESM.xlsx-gene_by_patient-Unnamed_910
Caption: different sizes of differentially expressed genes for different patients (Fig. 4a and Additional file **8**)  Additional file 8: Table S7. IDASeq analysis
Genes (7): SFTA2, DESI2, FGGY, CSAG1, ARHGAP18, HMCN1, ADGRL2

Column: 12920_2019_586_MOESM8_ESM.xlsx-gene_by_patient-Unnamed_911
Caption: different sizes of differentially expressed genes for different patients (Fig. 4a and Additional file **8**)  Additional file 8: Table S7. IDASeq analysis
Genes (7): CCSER1, NUGGC, MRAS, CERS4, APPBP2, LFNG, ARHGAP4

Column: 12920_2019_586_MOESM8_ESM.xlsx-gene_by_patient-Unnamed_912
Caption: different sizes of differentially expressed genes for different patients (Fig. 4a and Additional file **8**)  Additional file 8: Table S7. IDASeq analysis
Genes (7): HOXA10, PRDX4, C1GALT1, EDA, KIF24, ATRN, HAS2

Column: 12920_2019_586_MOESM8_ESM.xlsx-gene_by_patient-Unnamed_913
Caption: different sizes of differentially expressed genes for different patients (Fig. 4a and Additional file **8**)  Additional file 8: Table S7. IDASeq analysis
Genes (7): FMNL2, CLEC4M, MGAT5, DIPK1A, MASTL, TOM1L1, ETFDH

Column: 12920_2019_586_MOESM8_ESM.xlsx-gene_by_patient-Unnamed_914
Caption: different sizes of differentially expressed genes for different patients (Fig. 4a and Additional file **8**)  Additional file 8: Table S7. IDASeq analysis
Genes (7): KEL, SLIT2, ARHGEF6, MAST3, CRISP1, CD226, KIF3A

Column: 12920_2019_586_MOESM8_ESM.xlsx-gene_by_patient-Unnamed_915
Caption: different sizes of differentially expressed genes for different patients (Fig. 4a and Additional file **8**)  Additional file 8: Table S7. IDASeq analysis
Genes (6): CNBD1, MTSS2, PLSCR1, EVPLL, TNFSF8, BICC1

Column: 12920_2019_586_MOESM8_ESM.xlsx-gene_by_patient-Unnamed_916
Caption: different sizes of differentially expressed genes for different patients (Fig. 4a and Additional file **8**)  Additional file 8: Table S7. IDASeq analysis
Genes (7): SERPINH1, PTGDS, PPM1D, DTX3, IL13RA2, TOP6BL, MPP1

Column: 12920_2019_586_MOESM8_ESM.xlsx-gene_by_patient-Unnamed_917
Caption: different sizes of differentially expressed genes for different patients (Fig. 4a and Additional file **8**)  Additional file 8: Table S7. IDASeq analysis
Genes (7): KRT222, LZTS1, BST2, FOXRED2, RAPGEF2, SLC10A5, GSKIP

Column: 12920_2019_586_MOESM8_ESM.xlsx-gene_by_patient-Unnamed_918
Caption: different sizes of differentially expressed genes for different patients (Fig. 4a and Additional file **8**)  Additional file 8: Table S7. IDASeq analysis
Genes (7): TBC1D1, DHCR7, SLX4IP, IMPA2, SLC12A7, CAPN3, CABLES1

Column: 12920_2019_586_MOESM8_ESM.xlsx-gene_by_patient-Unnamed_919
Caption: different sizes of differentially expressed genes for different patients (Fig. 4a and Additional file **8**)  Additional file 8: Table S7. IDASeq analysis
Genes (7): SSTR2, RAB3B, LGALS3, SEC16B, WBP2, SLCO2A1, CCDC69

Column: 12920_2019_586_MOESM8_ESM.xlsx-gene_by_patient-Unnamed_920
Caption: different sizes of differentially expressed genes for different patients (Fig. 4a and Additional file **8**)  Additional file 8: Table S7. IDASeq analysis
Genes (7): SLC44A5, NCAM2, PHGDH, SERPINE1, ACADL, SMC1B, HOXD10

Column: 12920_2019_586_MOESM8_ESM.xlsx-gene_by_patient-Unnamed_921
Caption: different sizes of differentially expressed genes for different patients (Fig. 4a and Additional file **8**)  Additional file 8: Table S7. IDASeq analysis
Genes (7): NDN, PHYHD1, SLC35B4, DEF8, FER, PZP, OSTM1

Column: 12920_2019_586_MOESM8_ESM.xlsx-gene_by_patient-Unnamed_922
Caption: different sizes of differentially expressed genes for different patients (Fig. 4a and Additional file **8**)  Additional file 8: Table S7. IDASeq analysis
Genes (7): RFC3, ALS2CL, SESN2, HADH, CEACAM6, SH2D1A, NOD2

Column: 12920_2019_586_MOESM8_ESM.xlsx-gene_by_patient-Unnamed_923
Caption: different sizes of differentially expressed genes for different patients (Fig. 4a and Additional file **8**)  Additional file 8: Table S7. IDASeq analysis
Genes (7): TERF1, LDOC1, CCR4, CASQ2, RUSC1, ZNF326, PKM

Column: 12920_2019_586_MOESM8_ESM.xlsx-gene_by_patient-Unnamed_924
Caption: different sizes of differentially expressed genes for different patients (Fig. 4a and Additional file **8**)  Additional file 8: Table S7. IDASeq analysis
Genes (6): SNX8, GSTZ1, MPP3, CYP1A2, C1orf115, ESCO2

Column: 12920_2019_586_MOESM8_ESM.xlsx-gene_by_patient-Unnamed_925
Caption: different sizes of differentially expressed genes for different patients (Fig. 4a and Additional file **8**)  Additional file 8: Table S7. IDASeq analysis
Genes (7): GNB4, NSMCE2, UTS2B, CD81, GAA, CD37, N4BP2L2

Column: 12920_2019_586_MOESM8_ESM.xlsx-gene_by_patient-Unnamed_926
Caption: different sizes of differentially expressed genes for different patients (Fig. 4a and Additional file **8**)  Additional file 8: Table S7. IDASeq analysis
Genes (7): OR2D3, TLR3, ANTXR2, TMEM200C, TMEM170B, LILRA5, C1QL1

Column: 12920_2019_586_MOESM8_ESM.xlsx-gene_by_patient-Unnamed_927
Caption: different sizes of differentially expressed genes for different patients (Fig. 4a and Additional file **8**)  Additional file 8: Table S7. IDASeq analysis
Genes (6): PEPD, SUV39H2, GASK1B, RAMP3, INHBE, NADSYN1

Column: 12920_2019_586_MOESM8_ESM.xlsx-gene_by_patient-Unnamed_928
Caption: different sizes of differentially expressed genes for different patients (Fig. 4a and Additional file **8**)  Additional file 8: Table S7. IDASeq analysis
Genes (7): PPARGC1B, TROAP, RALYL, TRA2A, SLC25A4, GPR132, CNTNAP4

Column: 12920_2019_586_MOESM8_ESM.xlsx-gene_by_patient-Unnamed_929
Caption: different sizes of differentially expressed genes for different patients (Fig. 4a and Additional file **8**)  Additional file 8: Table S7. IDASeq analysis
Genes (7): DGKG, CALB2, PSMD4, GPRIN2, SCD, PCDHGC5, SYT17

Column: 12920_2019_586_MOESM8_ESM.xlsx-gene_by_patient-Unnamed_930
Caption: different sizes of differentially expressed genes for different patients (Fig. 4a and Additional file **8**)  Additional file 8: Table S7. IDASeq analysis
Genes (7): LIMD2, HOXB13, SLC12A6, GSTO1, ALOX12B, DCPS, ADCY1

Column: 12920_2019_586_MOESM8_ESM.xlsx-gene_by_patient-Unnamed_931
Caption: different sizes of differentially expressed genes for different patients (Fig. 4a and Additional file **8**)  Additional file 8: Table S7. IDASeq analysis
Genes (6): ZNF443, KREMEN1, CCDC88B, CYP4F12, PDSS2, CDC123

Column: 12920_2019_586_MOESM8_ESM.xlsx-gene_by_patient-Unnamed_932
Caption: different sizes of differentially expressed genes for different patients (Fig. 4a and Additional file **8**)  Additional file 8: Table S7. IDASeq analysis
Genes (7): ZNF646, GALK1, CYTH1, EPHA6, ZNF813, ROBO1, PDXK

Column: 12920_2019_586_MOESM8_ESM.xlsx-gene_by_patient-Unnamed_933
Caption: different sizes of differentially expressed genes for different patients (Fig. 4a and Additional file **8**)  Additional file 8: Table S7. IDASeq analysis
Genes (6): PWWP3B, NEDD9, LY9, BAG2, KLHL34, HOXA7

Column: 12920_2019_586_MOESM8_ESM.xlsx-gene_by_patient-Unnamed_934
Caption: different sizes of differentially expressed genes for different patients (Fig. 4a and Additional file **8**)  Additional file 8: Table S7. IDASeq analysis
Genes (7): SERPINE1, ALKBH3, TAAR1, NUP85, PYCR3, ZFP36, SCCPDH

Column: 12920_2019_586_MOESM8_ESM.xlsx-gene_by_patient-Unnamed_935
Caption: different sizes of differentially expressed genes for different patients (Fig. 4a and Additional file **8**)  Additional file 8: Table S7. IDASeq analysis
Genes (6): ZMAT1, VAT1, C1orf116, ANKRD18A, C1QB, IL6

Column: 12920_2019_586_MOESM8_ESM.xlsx-gene_by_patient-Unnamed_936
Caption: different sizes of differentially expressed genes for different patients (Fig. 4a and Additional file **8**)  Additional file 8: Table S7. IDASeq analysis
Genes (7): DCUN1D2, LPCAT2, MTSS2, RAD51AP2, GPR137B, CEP55, FBXO6

Column: 12920_2019_586_MOESM8_ESM.xlsx-gene_by_patient-Unnamed_937
Caption: different sizes of differentially expressed genes for different patients (Fig. 4a and Additional file **8**)  Additional file 8: Table S7. IDASeq analysis
Genes (7): RCBTB2, ALPL, AK6, TRIB1, NR1H4, SGCA, TUBG2

Column: 12920_2019_586_MOESM8_ESM.xlsx-gene_by_patient-Unnamed_938
Caption: different sizes of differentially expressed genes for different patients (Fig. 4a and Additional file **8**)  Additional file 8: Table S7. IDASeq analysis
Genes (7): CNTRL, MRPL55, PAM, LRRC37A3, RASA3, C1orf216, GIMAP7

Column: 12920_2019_586_MOESM8_ESM.xlsx-gene_by_patient-Unnamed_939
Caption: different sizes of differentially expressed genes for different patients (Fig. 4a and Additional file **8**)  Additional file 8: Table S7. IDASeq analysis
Genes (7): RAG1, MAD2L1, FAM13B, TMEM64, GJA1, SH3YL1, TBC1D4

Column: 12920_2019_586_MOESM8_ESM.xlsx-gene_by_patient-Unnamed_940
Caption: different sizes of differentially expressed genes for different patients (Fig. 4a and Additional file **8**)  Additional file 8: Table S7. IDASeq analysis
Genes (6): XAGE5, CERCAM, HOOK1, FRRS1, ZC3HAV1L, MPV17L

Column: 12920_2019_586_MOESM8_ESM.xlsx-gene_by_patient-Unnamed_941
Caption: different sizes of differentially expressed genes for different patients (Fig. 4a and Additional file **8**)  Additional file 8: Table S7. IDASeq analysis
Genes (7): NUDT19, DACH2, SRGN, COL10A1, PADI2, TSC1, CRY2

Column: 12920_2019_586_MOESM8_ESM.xlsx-gene_by_patient-Unnamed_942
Caption: different sizes of differentially expressed genes for different patients (Fig. 4a and Additional file **8**)  Additional file 8: Table S7. IDASeq analysis
Genes (7): KIAA1328, ZC2HC1A, ANO9, RIMS3, DYNC2I2, MIMS2, ZNF184

Column: 12920_2019_586_MOESM8_ESM.xlsx-gene_by_patient-Unnamed_943
Caption: different sizes of differentially expressed genes for different patients (Fig. 4a and Additional file **8**)  Additional file 8: Table S7. IDASeq analysis
Genes (7): ZNF528, NUBPL, PAK2, ARHGAP24, MROH2A, SCUBE3, COL8A2

Column: 12920_2019_586_MOESM8_ESM.xlsx-gene_by_patient-Unnamed_944
Caption: different sizes of differentially expressed genes for different patients (Fig. 4a and Additional file **8**)  Additional file 8: Table S7. IDASeq analysis
Genes (7): PMEPA1, KLF13, DTX4, SMS, LRCH1, KCNMB4, NECAB2

Column: 12920_2019_586_MOESM8_ESM.xlsx-gene_by_patient-Unnamed_945
Caption: different sizes of differentially expressed genes for different patients (Fig. 4a and Additional file **8**)  Additional file 8: Table S7. IDASeq analysis
Genes (7): CLEC2B, E2F1, GPX1, TIPRL, C1orf198, TRPC1, MX2

Column: 12920_2019_586_MOESM8_ESM.xlsx-gene_by_patient-Unnamed_946
Caption: different sizes of differentially expressed genes for different patients (Fig. 4a and Additional file **8**)  Additional file 8: Table S7. IDASeq analysis
Genes (7): MEDAG, TIGD6, RAB2A, ALDH3A1, SELE, CDC42EP4, FHL1

Column: 12920_2019_586_MOESM8_ESM.xlsx-gene_by_patient-Unnamed_947
Caption: different sizes of differentially expressed genes for different patients (Fig. 4a and Additional file **8**)  Additional file 8: Table S7. IDASeq analysis
Genes (7): ANP32B, RHOBTB2, FOXN2, TCF21, ASL, RAMP1, IL13RA2

Column: 12920_2019_586_MOESM8_ESM.xlsx-gene_by_patient-Unnamed_948
Caption: different sizes of differentially expressed genes for different patients (Fig. 4a and Additional file **8**)  Additional file 8: Table S7. IDASeq analysis
Genes (7): EPGN, ST3GAL5, MCOLN2, RELB, CRADD, ABL1, ZFP36L2

Column: 12920_2019_586_MOESM8_ESM.xlsx-gene_by_patient-Unnamed_949
Caption: different sizes of differentially expressed genes for different patients (Fig. 4a and Additional file **8**)  Additional file 8: Table S7. IDASeq analysis
Genes (7): QTRT1, PTCHD1, SFXN2, SDF2, KIFC1, MYO1G, MOAP1

Column: 12920_2019_586_MOESM8_ESM.xlsx-gene_by_patient-Unnamed_950
Caption: different sizes of differentially expressed genes for different patients (Fig. 4a and Additional file **8**)  Additional file 8: Table S7. IDASeq analysis
Genes (7): PDGFRA, THG1L, TMEM184A, SPATC1, ZNF736, PILRA, IL12RB1

Column: 12920_2019_586_MOESM8_ESM.xlsx-gene_by_patient-Unnamed_951
Caption: different sizes of differentially expressed genes for different patients (Fig. 4a and Additional file **8**)  Additional file 8: Table S7. IDASeq analysis
Genes (7): PSTPIP1, TMEM107, ARSL, IDUA, PCMTD1, CFHR5, PTPRC

Column: 12920_2019_586_MOESM8_ESM.xlsx-gene_by_patient-Unnamed_952
Caption: different sizes of differentially expressed genes for different patients (Fig. 4a and Additional file **8**)  Additional file 8: Table S7. IDASeq analysis
Genes (7): TYSND1, CLPTM1L, G6PD, AKAP10, FANCG, FAM111B, CACNA1C

Column: 12920_2019_586_MOESM8_ESM.xlsx-gene_by_patient-Unnamed_953
Caption: different sizes of differentially expressed genes for different patients (Fig. 4a and Additional file **8**)  Additional file 8: Table S7. IDASeq analysis
Genes (7): PTGIS, MRPL18, RAVER1, ZPLD1, ST6GALNAC5, MTIF3, DCX

Column: 12920_2019_586_MOESM8_ESM.xlsx-gene_by_patient-Unnamed_954
Caption: different sizes of differentially expressed genes for different patients (Fig. 4a and Additional file **8**)  Additional file 8: Table S7. IDASeq analysis
Genes (7): CBR1, PCOLCE, HLF, SCML4, SLC35D2, BHMT2, DNAJC10

Column: 12920_2019_586_MOESM8_ESM.xlsx-gene_by_patient-Unnamed_955
Caption: different sizes of differentially expressed genes for different patients (Fig. 4a and Additional file **8**)  Additional file 8: Table S7. IDASeq analysis
Genes (6): ACE2, TMPRSS2, RNPEPL1, S100A1, GDF7, NTRK2

Column: 12920_2019_586_MOESM8_ESM.xlsx-gene_by_patient-Unnamed_956
Caption: different sizes of differentially expressed genes for different patients (Fig. 4a and Additional file **8**)  Additional file 8: Table S7. IDASeq analysis
Genes (7): PRDM8, PROCR, PAQR7, UBTD2, ARHGAP40, XPO4, LIPC

Column: 12920_2019_586_MOESM8_ESM.xlsx-gene_by_patient-Unnamed_957
Caption: different sizes of differentially expressed genes for different patients (Fig. 4a and Additional file **8**)  Additional file 8: Table S7. IDASeq analysis
Genes (7): SLC1A1, SATB2, ZNF462, TMC6, TADA1, ZNF468, LRRTM4

Column: 12920_2019_586_MOESM8_ESM.xlsx-gene_by_patient-Unnamed_958
Caption: different sizes of differentially expressed genes for different patients (Fig. 4a and Additional file **8**)  Additional file 8: Table S7. IDASeq analysis
Genes (7): PROK2, BDKRB1, MMP19, PCED1A, MDM2, TASL, TLR6

Column: 12920_2019_586_MOESM8_ESM.xlsx-gene_by_patient-Unnamed_959
Caption: different sizes of differentially expressed genes for different patients (Fig. 4a and Additional file **8**)  Additional file 8: Table S7. IDASeq analysis
Genes (7): COQ3, ADCY5, ABHD6, LYSMD1, CD37, STXBP5, TMEM156

Column: 12920_2019_586_MOESM8_ESM.xlsx-gene_by_patient-Unnamed_960
Caption: different sizes of differentially expressed genes for different patients (Fig. 4a and Additional file **8**)  Additional file 8: Table S7. IDASeq analysis
Genes (7): LAMA3, CLVS1, SAMM50, NLGN4Y, HCAR2, NCAM2, GINS4

Column: 12920_2019_586_MOESM8_ESM.xlsx-gene_by_patient-Unnamed_961
Caption: different sizes of differentially expressed genes for different patients (Fig. 4a and Additional file **8**)  Additional file 8: Table S7. IDASeq analysis
Genes (7): BCLAF3, DYNC2I2, KCNMB1, FGF13, CLIP1, MFSD2A, MAP7D1

Column: 12920_2019_586_MOESM8_ESM.xlsx-gene_by_patient-Unnamed_962
Caption: different sizes of differentially expressed genes for different patients (Fig. 4a and Additional file **8**)  Additional file 8: Table S7. IDASeq analysis
Genes (7): FAM120C, C5AR2, MYLIP, MZB1, ACTR3C, GFM2, PEX12

Column: 12920_2019_586_MOESM8_ESM.xlsx-gene_by_patient-Unnamed_963
Caption: different sizes of differentially expressed genes for different patients (Fig. 4a and Additional file **8**)  Additional file 8: Table S7. IDASeq analysis
Genes (6): PBX2, ABCD4, AADAC, CD180, PRSS8, CREG1

Column: 12920_2019_586_MOESM8_ESM.xlsx-gene_by_patient-Unnamed_964
Caption: different sizes of differentially expressed genes for different patients (Fig. 4a and Additional file **8**)  Additional file 8: Table S7. IDASeq analysis
Genes (7): ASCL1, S1PR3, EMP1, TNFRSF25, MSI1, IMMP1L, ATF6B

Column: 12920_2019_586_MOESM8_ESM.xlsx-gene_by_patient-Unnamed_965
Caption: different sizes of differentially expressed genes for different patients (Fig. 4a and Additional file **8**)  Additional file 8: Table S7. IDASeq analysis
Genes (6): IFI30, FGA, TMEM45A, DLAT, NDUFB9, NEK10

Column: 12920_2019_586_MOESM8_ESM.xlsx-gene_by_patient-Unnamed_966
Caption: different sizes of differentially expressed genes for different patients (Fig. 4a and Additional file **8**)  Additional file 8: Table S7. IDASeq analysis
Genes (7): STXBP2, DGKG, RSAD2, ZNF841, SMIM13, F2RL1, ADCY7

Column: 12920_2019_586_MOESM8_ESM.xlsx-gene_by_patient-Unnamed_967
Caption: different sizes of differentially expressed genes for different patients (Fig. 4a and Additional file **8**)  Additional file 8: Table S7. IDASeq analysis
Genes (7): TPX2, REPS2, BOLA1, COL24A1, ACOT6, UPK1B, SEMA3E

Column: 12920_2019_586_MOESM8_ESM.xlsx-gene_by_patient-Unnamed_968
Caption: different sizes of differentially expressed genes for different patients (Fig. 4a and Additional file **8**)  Additional file 8: Table S7. IDASeq analysis
Genes (7): LLGL2, CXCL6, MVD, MIOX, TRPV2, GPX7, PMAIP1

Column: 12920_2019_586_MOESM8_ESM.xlsx-gene_by_patient-Unnamed_969
Caption: different sizes of differentially expressed genes for different patients (Fig. 4a and Additional file **8**)  Additional file 8: Table S7. IDASeq analysis
Genes (7): HOXB7, PSMD2, NDOR1, GABRP, DSG2, TMTC1, RNF144B

Column: 12920_2019_586_MOESM8_ESM.xlsx-gene_by_patient-Unnamed_970
Caption: different sizes of differentially expressed genes for different patients (Fig. 4a and Additional file **8**)  Additional file 8: Table S7. IDASeq analysis
Genes (7): PCDHB13, MOGAT1, NPEPPS, SYTL2, COMMD10, HOXB4, HSDL2

Column: 12920_2019_586_MOESM8_ESM.xlsx-gene_by_patient-Unnamed_971
Caption: different sizes of differentially expressed genes for different patients (Fig. 4a and Additional file **8**)  Additional file 8: Table S7. IDASeq analysis
Genes (7): C3AR1, BCL2A1, PNPLA2, PABPC1L, SLC16A1, SPART, HOMER3

Column: 12920_2019_586_MOESM8_ESM.xlsx-gene_by_patient-Unnamed_972
Caption: different sizes of differentially expressed genes for different patients (Fig. 4a and Additional file **8**)  Additional file 8: Table S7. IDASeq analysis
Genes (7): NME4, DDX39A, STOX1, TRIM46, ADAMTSL2, IFNLR1, PTPN6

Column: 12920_2019_586_MOESM8_ESM.xlsx-gene_by_patient-Unnamed_973
Caption: different sizes of differentially expressed genes for different patients (Fig. 4a and Additional file **8**)  Additional file 8: Table S7. IDASeq analysis
Genes (7): PDGFD, ALDH1B1, IL27, SLFN12, DYNLT3, SREBF1, CPXM1

Column: 12920_2019_586_MOESM8_ESM.xlsx-gene_by_patient-Unnamed_974
Caption: different sizes of differentially expressed genes for different patients (Fig. 4a and Additional file **8**)  Additional file 8: Table S7. IDASeq analysis
Genes (7): ZNF860, IFT46, PBX1, STX18, ASPG, NSF, RARRES1

Column: 12920_2019_586_MOESM8_ESM.xlsx-gene_by_patient-Unnamed_975
Caption: different sizes of differentially expressed genes for different patients (Fig. 4a and Additional file **8**)  Additional file 8: Table S7. IDASeq analysis
Genes (7): RASSF4, FRAS1, PCDHGA11, PAH, SCG2, ANOS1, PPP1R13L

Column: 12920_2019_586_MOESM8_ESM.xlsx-gene_by_patient-Unnamed_976
Caption: different sizes of differentially expressed genes for different patients (Fig. 4a and Additional file **8**)  Additional file 8: Table S7. IDASeq analysis
Genes (7): ZFP62, SLC25A21, ATP10D, ZBTB43, PLA2G12A, TPRG1L, TOX

Column: 12920_2019_586_MOESM8_ESM.xlsx-gene_by_patient-Unnamed_977
Caption: different sizes of differentially expressed genes for different patients (Fig. 4a and Additional file **8**)  Additional file 8: Table S7. IDASeq analysis
Genes (6): GGCX, CEL, EEF1B2, ITGAM, COPZ2, GLT1D1

Column: 12920_2019_586_MOESM8_ESM.xlsx-gene_by_patient-Unnamed_978
Caption: different sizes of differentially expressed genes for different patients (Fig. 4a and Additional file **8**)  Additional file 8: Table S7. IDASeq analysis
Genes (7): SMPD2, KLHL21, FRMPD1, POLR2M, MAP2, CCR6, CD44

Column: 12920_2019_586_MOESM8_ESM.xlsx-gene_by_patient-Unnamed_979
Caption: different sizes of differentially expressed genes for different patients (Fig. 4a and Additional file **8**)  Additional file 8: Table S7. IDASeq analysis
Genes (7): LPAR3, A2M, ST6GALNAC4, FOXA3, KRT39, ZNF746, SRPX

Column: 12920_2019_586_MOESM8_ESM.xlsx-gene_by_patient-Unnamed_980
Caption: different sizes of differentially expressed genes for different patients (Fig. 4a and Additional file **8**)  Additional file 8: Table S7. IDASeq analysis
Genes (7): COL19A1, FNIP2, SAP30L, SMAD6, PRKACB, HAX1, EGR3

Column: 12920_2019_586_MOESM8_ESM.xlsx-gene_by_patient-Unnamed_981
Caption: different sizes of differentially expressed genes for different patients (Fig. 4a and Additional file **8**)  Additional file 8: Table S7. IDASeq analysis
Genes (7): CRAT, AGT, CASP1, METTL8, CREB5, MAPK8IP3, RASL12

Column: 12920_2019_586_MOESM8_ESM.xlsx-gene_by_patient-Unnamed_982
Caption: different sizes of differentially expressed genes for different patients (Fig. 4a and Additional file **8**)  Additional file 8: Table S7. IDASeq analysis
Genes (7): ARHGAP4, C8orf33, PAK4, LPA, PEBP1, CENPC, MAP1A

Column: 12920_2019_586_MOESM8_ESM.xlsx-gene_by_patient-Unnamed_983
Caption: different sizes of differentially expressed genes for different patients (Fig. 4a and Additional file **8**)  Additional file 8: Table S7. IDASeq analysis
Genes (7): HLCS, DEDD2, GCNT4, SEC16B, HS3ST1, NFKBIA, NRM

Column: 12920_2019_586_MOESM8_ESM.xlsx-gene_by_patient-Unnamed_984
Caption: different sizes of differentially expressed genes for different patients (Fig. 4a and Additional file **8**)  Additional file 8: Table S7. IDASeq analysis
Genes (5): NOL11, TPM1, SMIM1, HPS4, NIN
